Paper: PMC7601349
Source: Rummagene, which extracts columns of genes from supplementary tables. Genes are given as human symbols even where the study used another organism, and not in the table's order.

Column: bsr-40-bsr20202856.nxml--Unnamed_3
Caption: profile was observed in those requiring, compared with those not-requiring intensive care use (ICU) (**Table 1**)  Pro- and anti-inflammatory cytokines in COVID-19 patients from Wuhan, China according to intensive care needsSimilar anti-inflammatoryIL-1raIL-4IL-5IL-6IL-10
Genes (5): IL10, IL1RN, IL4, IL5, IL6
